Paper: PMC4132752
Source: Rummagene, which extracts columns of genes from supplementary tables. Genes are given as human symbols even where the study used another organism, and not in the table's order.

Column: supp_gku643_nar-00668-n-2014-File002.xlsx-工作表1-PtNcl_Events
Caption: SUPPLEMENTARY DATA
Genes (5): LARP1B N4BP2L2 URI1 MAN1A2 UBAP2

Column: supp_gku643_nar-00668-n-2014-File008.xls-Li_s-gene1
Caption: SUPPLEMENTARY DATA
Genes (8): SPRED1 N4BP2L2 MAP2K5 PPP6R3 MAN1A2 TFG HMGA2 PSTPIP2

Column: supp_gku643_nar-00668-n-2014-File008.xls-Li_s-gene2
Caption: SUPPLEMENTARY DATA
Genes (7): DAPK2 BBS1 N4BP2L2 MNT ADGRG7 ELAC2 MAN1A2

Column: supp_gku643_nar-00668-n-2014-File008.xls-ChimerDB20-gene1
Caption: SUPPLEMENTARY DATA
Genes (8): RHOC LIMS1 CRTC1 PDCD4 WASF2 LAMB1 POM121 RPL28

Column: supp_gku643_nar-00668-n-2014-File008.xls-ChimerDB20-gene2
Caption: SUPPLEMENTARY DATA
Genes (7): RHOA SCCPDH XKR3 KHDRBS1 ZP3 KPNA3 MAML2
